Paper: PMC3514283
Gene lists read by software from the paper's tables and supplementary files (Rummagene). Names were converted to human gene symbols, whatever the organism studied; row order is not kept.

Column: pbio.1001439.s022.xls-Sheet0-Unnamed_0
Caption: neurite and soma N1E-115 proteome dataset [23] for neurite-localized JNK interacting proteins (Figure 7A; **Table S2**)  Description of neurite-enriched JNK signaling network genes targeted in the siRNA screen. Hugo gene symbol and Entrez Gene name and ID are shown along with protein enrichment according to our previously published N1E-115 neurite and soma proteomes [23].(XLS)  Click here for additional data file
Genes (19): DCX DUSP22 DUSP3 MAP1B MAP2 MAP2K4 MAP2K7 MAP3K10 MAP3K11 MAP3K12 MAPK10 MAPK8 MAPK8IP1 MAPK8IP3 MAPK9 MAPT SPAG9 STMN1 STMN3
